Paper: PMC9780385
Gene lists read by software from the paper's tables and supplementary files (Rummagene). Names were converted to human gene symbols, whatever the organism studied; row order is not kept.

Column: Table_2.xlsx-Table_S2-Signature_related_gene_sets_used_in_macrophage
Caption: proliferative score but a lower naive score compared with N-LN ( Figure 3I ; **Supplementary Table S2**)  Click here for additional data file
Genes (19): CCL5 CCR7 CD40 CD80 CD86 CXCL10 CXCL11 CXCL9 FCGR1A IDO1 IL1A IL1B IL6 IRF1 IRF5 KYNU MARCO NOS2 TNF

Column: Table_2.xlsx-Table_S2-Unnamed_1
Caption: proliferative score but a lower naive score compared with N-LN ( Figure 3I ; **Supplementary Table S2**)  Click here for additional data file
Genes (46): ARG1 ARG2 CCL13 CCL17 CCL18 CCL20 CCL22 CCL24 CCL4 CD163 CD200R1 CD274 CD276 CLEC7A CSF1R CTSA CTSB CTSD EGF FASLG FCER2 FN1 IL10 IL1R2 IL1RN IL4R IRF4 LYVE1 MARCO MMP14 MMP19 MMP9 MRC1 MSR1 PDCD1LG2 TGFB1 TGFB2 TGFB3 TNFSF12 TNFSF8 VEGFA VEGFB VEGFC VEGFD VTCN1 WNT7B

Column: Table_2.xlsx-Table_S2-Unnamed_2
Caption: proliferative score but a lower naive score compared with N-LN ( Figure 3I ; **Supplementary Table S2**)  Click here for additional data file
Genes (10): IL10 IL11 IL13 IL18BP IL1R2 IL1RN IL4 TGFB1 TNFRSF1A TNFRSF1B

Column: Table_2.xlsx-Table_S2-Unnamed_3
Caption: proliferative score but a lower naive score compared with N-LN ( Figure 3I ; **Supplementary Table S2**)  Click here for additional data file
Genes (10): CCL13 CCL17 CCL2 CCL22 CCL3 CCL5 CCL7 CCL8 IL1B TNF

Column: Table_2.xlsx-Table_S2-Unnamed_4
Caption: proliferative score but a lower naive score compared with N-LN ( Figure 3I ; **Supplementary Table S2**)  Click here for additional data file
Genes (5): HLA-A HLA-B HLA-C MICA MICB

Column: Table_2.xlsx-Table_S2-Unnamed_5
Caption: proliferative score but a lower naive score compared with N-LN ( Figure 3I ; **Supplementary Table S2**)  Click here for additional data file
Genes (9): ADAM10 CCL5 CD274 CD47 FASLG HLA-G IL10 PTGER4 TGFB1

Column: Table_1.xlsx-Table_S1-Signature_related_gene_sets_used_in_NK_T_cells
Caption: and MMP13 and low levels of MGST1, FAM133A, and FMO3 ( Figure 2E ; **Supplementary Table S1**)  Click here for additional data file
Genes (284): ABLIM1 AKIRIN1 AMD1 ANKRD37 ANXA1 APMAP AREG ARID5A ARID5B ARL4A ATP1A1 ATP1B3 AUTS2 B4GALT1 BAG3 BAZ1A BCAS2 BIRC3 BRD2 BTG1 BTG2 BZW1 C1orf56 CACYBP CALM1 CAMK4 CCNH CCR7 CCSER2 CD44 CD55 CD6 CD69 CD8A CDC42SE2 CDK17 CDKN1A CEMIP2 CHD1 CHORDC1 CLDND1 CLEC2B CLEC2D CLK1 CMC1 CNOT6L CREM CRTAM CSRNP1 CST7 CXCR4 CYCS CYTIP DCTN6 DDIT3 DDIT4 DDX24 DDX3X DDX3Y DDX5 DNAJA1 DNAJB1 DNAJB6 DNAJB9 DNTTIP2 DUSP1 DUSP10 DUSP2 DUSP4 EEF1A1 EIF1 EIF4A1 EIF4A2 EIF4A3 EIF4G2 EIF5 ELF1 ELL2 EMD EML4 EZR FAM133B FAM177A1 FGFR1OP2 FKBP4 FOS FOSL2 FTH1 FUS FYN G3BP2 GABARAPL1 GADD45B GLIPR1 GNG2 GPBP1 GPR183 GPR65 GSPT1 GTF2B GZMK H2AX H2AZ1 H3-3B HERPUD2 HEXIM1 HNRNPA0 HNRNPH1 HSP90AA1 HSP90AB1 HSPA1A HSPA1B HSPA5 HSPA6 HSPA8 HSPD1 HSPE1 HSPH1 IDI1 IDS IER2 IFRD1 IL7R ISCA1 JMJD6 JOSD1 JUN JUNB KDM6B KLRB1 KMT2E KPNA2 LDHA LEPROTL1 LITAF LMNA LYAR MAFF MAP1LC3B MAT2A MCL1 MGAT4A MPZL3 MRPL18 MT1X MYADM NAA50 NBEAL1 NDUFS5 NEU1 NOP56 NOP58 NR3C1 NR4A1 NR4A2 NUDT4 OASL OAT ODC1 P2RY10 P2RY8 PABPC1 PAF1 PARP8 PBX4 PDCD4 PDCL3 PDE4B PDE4D PFKFB3 PIK3R1 PLK3 PNRC1 POLR3E PPP1CB PPP1R15A PPP1R2 PPP2R5C PRNP PTGER4 PTGES3 PTMA PTP4A1 PTPRC RALGAPA1 RANBP2 RBM39 RBM8A REL RGCC RHOH RNF125 RNF19A RORA RPL10 RPL13A RPL21 RPL23A RPL3 RPL34 RPL36A RPL39 RPL41 RPL7 RPL9 RPS10 RPS14 RPS15A RPS16 RPS17 RPS18 RPS19 RPS2 RPS25 RPS27 RPS27A RPS28 RPS29 RPS3 RPS3A RPS6 RSRP1 S1PR1 SAMSN1 SARAF SATB1 SBDS SC5D SELENOK SERTAD1 SETD2 SF1 SH2D2A SKIL SKP1 SLBP SLC2A3 SLC38A1 SLC38A2 SLC3A2 SLC7A5 SMCHD1 SNU13 SOD1 SRGN SRRT SRSF2 SRSF3 SRSF5 SRSF7 STAT4 STK17A SYAP1 SYTL3 TC2N TENT5C TGFB1 TGIF1 TIPARP TNFAIP3 TNFSF9 TOB1 TRAT1 TSC22D3 TSPYL1 TSPYL2 TUBA1A TUBA4A TUBB2A TUBB4B UBB UBC UBE2B USP36 VPS37B XCL1 XCL2 YPEL5 ZC3H12A ZC3HAV1 ZFAND2A ZFP36 ZFP36L2 ZNF331

Column: Table_1.xlsx-Table_S1-Unnamed_1
Caption: and MMP13 and low levels of MGST1, FAM133A, and FMO3 ( Figure 2E ; **Supplementary Table S1**)  Click here for additional data file
Genes (314): ACP1 ADAM28 AHCY ALOX5 ANAPC11 ANP32A ARHGDIB ARL6IP1 ARL6IP4 ARLN ARPC5L ATP5F1B ATP5MC1 ATP5ME ATP5MK ATP6V1E1 ATP6V1G1 BANF1 BLOC1S1 BLOC1S2 BLOC1S6 BTF3 CALM2 CALM3 CAMK1 CAMTA1 CAP1 CAPZA1 CAPZB CCL5 CCNI CCT2 CCT5 CD2BP2 CD37 CD3D CD53 CD86 CDC123 CDK4 CDV3 CEP57 CHCHD10 CHCHD2 CHD7 CIITA COMMD3 COPE COPS3 COTL1 COX17 COX6A1 COX6B1 COX6C COX7A2 COX7C COX8A CPNE3 CYB5R3 CYBC1 CYC1 CYRIB DENND3 DGKD DNAJC15 DNAJC7 DNAJC8 DNASE1 DSTN DYNLL1 EEF2 EHMT1 EIF2S2 EIF3D EIF3E EIF3F EIF3H EIF3M ELAVL1 ELOB ELOC ENO1 ENY2 ERP44 EWSR1 FABP5 FCER2 FCRL5 FDFT1 FERMT3 FKBP1A GCA GSTP1 GTF2A2 GTF2I H1-2 H2AX HADHA HNRNPAB HNRNPC HNRNPF HNRNPK HNRNPR HOPX HSPA4 IDH2 IFITM1 IL7R ILF2 IMPDH2 INS ISG20 KGD4 KLRB1 LAPTM5 LARP7 LDHB LILRB1 LPIN1 LRRK1 LSM14A LSM4 LSM7 LUC7L3 LYSMD2 MAGOH MATR3 MCM6 MDH2 MDM4 METTL21A MFAP1 MGMT MMADHC MRPL16 MRPL20 MRPL22 MRPL52 MRPS15 MRPS21 MRPS23 MTDH MYL6 NBEAL1 NCF4 NCOA3 NCOR2 NDUFA11 NDUFA12 NDUFA13 NDUFA2 NDUFAB1 NDUFAF3 NDUFAF8 NDUFB1 NDUFB5 NDUFV2 NEDD8 NIN NUDT21 NUTF2 PAICS PARK7 PIF1 PKM PLEKHA2 PMVK PNN POLR1D POLR2J POMP PPHLN1 PPIA PRDX2 PRDX5 PRKDC PRMT1 PSMA7 PSMB1 PSMB2 PSMB3 PSMB7 PSMC1 PSMC3 PSMD8 RAC1 RACK1 RAD17 RAD21 RAD23B RAP1B RBM17 RBM3 RFX5 RHOH RNASEH2C ROMO1 RPL10 RPL10A RPL11 RPL13 RPL13A RPL14 RPL17 RPL19 RPL22 RPL22L1 RPL23 RPL23A RPL26 RPL27 RPL27A RPL3 RPL30 RPL31 RPL32 RPL34 RPL35 RPL35A RPL36 RPL36A RPL37 RPL37A RPL38 RPL5 RPL8 RPLP2 RPS11 RPS12 RPS14 RPS15A RPS16 RPS18 RPS19 RPS20 RPS21 RPS23 RPS25 RPS27 RPS27A RPS27L RPS28 RPS29 RPS3 RPS4X RPS4Y1 RPS5 RPS6 RPS7 RPS8 RPSA SDHD SEC62 SERBP1 SET SFT2D1 SH3BP5 SHKBP1 SHMT2 SINHCAF SLC25A3 SLIRP SMC1A SMC3 SNRPA SNRPB2 SNRPC SNRPD3 SP140 SPCS2 SPINT2 SRP14 SRSF2 SRSF3 SSBP1 SSRP1 SUMO1 SUMO2 TACC1 TBC1D1 TCF7 TERF2IP THRAP3 TIMM10 TIMM13 TIMM8B TMEM123 TMPO TMSB4X TOMM22 TOMM7 TOP1 TPM4 TRAPPC1 TUBB4B TUFM TXN2 TXNDC17 TXNIP UBE2A UBE2D2 UBE2I UBE2R2 UBE2V2 UQCRB UQCRFS1 UQCRQ USP34 USP7 VDAC1 VPS29 XRCC6 YWHAH ZNF106

Column: Table_1.xlsx-Table_S1-Unnamed_2
Caption: and MMP13 and low levels of MGST1, FAM133A, and FMO3 ( Figure 2E ; **Supplementary Table S1**)  Click here for additional data file
Genes (66): ATP5ME BCL3 BTG1 CCL4 CD69 CD81 CD8B CD9 CEBPD CHMP1B CITED2 CRIP1 CTDSP1 CXCR4 DDIT3 DDIT4 DGCR6L DUSP1 DUSP2 EGR1 ETS1 EVL FOS FOSB GNAS GPR171 GZMK GZMM H1-10 HCST IER2 IFITM1 IFITM2 IFITM3 IL7R JUN JUNB JUND KLF2 KLRD1 LIME1 MZT2B NFKBIA NME3 NR4A2 PAXX PIK3IP1 PRF1 PTP4A2 RGCC RPL27A RPSA2 SELENOM SERTAD1 SOCS1 SPNS1 SUN2 TCF7 TLE5 TSC22D3 TXNIP TXNL4A UBALD2 UQCR11 ZFP36 ZFP36L2

Column: Table_1.xlsx-Table_S1-Unnamed_3
Caption: and MMP13 and low levels of MGST1, FAM133A, and FMO3 ( Figure 2E ; **Supplementary Table S1**)  Click here for additional data file
Genes (353): AAK1 ABLIM1 ACAP1 AHNAK AKAP13 AKAP9 AKNA ANKRD11 ANKRD12 ANKRD36 ANKRD36B ANKRD36C ANKRD44 ARAP2 ARFGEF1 ARGLU1 ARHGEF1 ARHGEF7 ARID4B ARID5B ASH1L ASXL2 ATF7IP ATG2A ATM ATP2B4 ATP8A1 ATRX ATXN1 ATXN7 BAZ2A BCL11B BCL9L BCLAF1 BDP1 BICDL1 BIRC3 BIRC6 BLTP1 BPTF BRD2 BRWD1 BTAF1 CAMK4 CASP8 CBLB CCDC88C CCNH CCNL1 CCNL2 CD2 CD28 CD44 CD6 CD69 CD96 CDC14A CDK11A CELF1 CELF2 CEMIP2 CENPC CEP350 CHD1 CHD2 CHD3 CLEC2D CLK1 CNOT6L CNST CREBBP CREBZF CTLA4 CWF19L2 CYLD CYTH1 DDHD1 DDX17 DDX24 DDX3X DDX5 DDX6 DGKA DIP2A DMTF1 DOCK10 DOCK8 DUSP16 DYNC1H1 EEIG1 EML4 EP300 EP400 EPB41 EPC1 EPM2AIP1 ERAP2 ETS1 EVL FLNA FNBP1 FNBP4 FOSB FOXO1 FOXP1 FRYL FUS FYB1 FYN GCC2 GIMAP7 GLG1 GLS GOLGA8B GOLGB1 GPRIN3 HELB HERC1 HIPK1 HIVEP2 HNRNPH1 HSP90AA1 HUWE1 IKZF1 IKZF3 IL6ST IL7R INPP4B ITGA4 ITGAL ITK ITPKB JAK3 JMJD1C JUN JUND KANSL1 KAT6A KAT6B KDM2A KDM5A KDM6A KLF12 KLF6 KMT2A KMT2C KMT2E LENG8 LNPEP LPIN1 LRBA LUC7L3 LYST MACF1 MAF MAML2 MBNL1 MBP MDM4 MED13 MKLN1 MLLT3 MLLT6 MON2 MPHOSPH8 MSI2 MT-ATP6 MT-ATP8 MT-CO1 MT-CO2 MT-CO3 MT-CYB MT-ND1 MT-ND2 MT-ND3 MT-ND4 MT-ND4L MT-ND5 MT-ND6 MYCBP2 MYH9 N4BP2L2 NFAT5 NFATC2 NFKBIZ NIPBL NKTR NLRC3 NLRC5 NLRP1 NPIPB5 NR3C1 NR4A2 NSD1 NUFIP2 NUMA1 ODF2L OFD1 OGA OGT P2RY8 PAG1 PARP15 PARP8 PBX4 PBXIP1 PCM1 PCNX1 PCSK7 PDE3B PDE4B PDE4D PDE7A PGGHG PHC3 PHF3 PIK3IP1 PIK3R1 PLEC PNISR PNN PPP1R16B PPP2R5C PRDM2 PRKCH PRKX PRP4K PRPF38B PRRC2B PRRC2C PTPN22 PTPRC PYHIN1 RABGAP1L RALGAPA1 RANBP2 RAPGEF6 RASA2 RASAL3 RASGRP1 RBL2 RBM25 RBM39 RBM5 RC3H1 RESF1 RICTOR RIF1 RIPOR2 RLF RNF19A RNF213 RORA RSRP1 RUNX3 SAMD3 SARAF SCAF11 SENP7 SERINC5 SESN3 SETD2 SETD5 SETX SF1 SF3B1 SFI1 SFPQ SIRAL2 SKI SLC2A3 SLC38A1 SLC38A2 SLC4A7 SLC5A3 SLC7A6 SLFN12L SLFN5 SMCHD1 SMG1 SNRNP200 SON SORL1 SPATA13 SPEN SPOCK2 SPTAN1 SPTBN1 SRRM2 SRSF11 SRSF5 SRSF7 STAT3 STAT4 STAT5B STK10 STK17B STK38 STK4 SUN2 SYNE1 SYNE2 SYNRG SYTL2 SYTL3 TAOK1 TBC1D2B TC2N TCF25 TCF7 THEM4 THEMIS TMC8 TMEM131L TMEM245 TNFAIP3 TNFRSF25 TNIK TNRC6A TNRC6B TRA2A TRAF1 TRANK1 TRPM7 TSPYL2 TTC14 TTN TUT4 UBR2 UBR4 UBR5 USP15 USP34 USP36 USP47 UTRN VPS13A VPS13B VPS13C WIPF1 WNK1 WSB1 XRN1 ZAP70 ZBTB20 ZC3H12D ZC3HAV1 ZFC3H1 ZFP36L2 ZMYM2 ZNF292 ZNF638 ZZEF1

Column: Table_1.xlsx-Table_S1-Unnamed_4
Caption: and MMP13 and low levels of MGST1, FAM133A, and FMO3 ( Figure 2E ; **Supplementary Table S1**)  Click here for additional data file
Genes (143): ABI3 AKNA AOAH APMAP APOBEC3G ARHGDIB BIN1 BTN3A2 C12orf75 CALM1 CBLB CCL4 CCL4L1 CCL5 CCR5 CD2 CD247 CD3D CD3E CD3G CD52 CD6 CD69 CD7 CD8A CD8B CD96 CD99 CHST12 CISH CLDND1 CLEC2B CLIC3 CMC1 CNN2 CORO1A CST7 CTSW CXCR3 CXCR4 CXCR6 DENND2D DUSP2 EEIG1 EMB EOMES ETS1 EVL F2R FASLG FYN GIMAP4 GIMAP6 GIMAP7 GNLY GYG1 GZMA GZMB GZMH GZMK GZMM HCST HOPX IDH2 IFITM1 IFNG IKZF3 IL2RB IL2RG IL32 ITGA1 ITGAL ITGB7 ITM2A ITM2C KLRC1 KLRC2 KLRD1 KLRG1 KLRK1 LAT LCK LCP1 LCP2 LIME1 LYAR MATK MYH9 MYL12A MYL12B NCOR2 NFATC2 NHERF1 NKG7 OASL PARP8 PDCD4 PIK3R1 PLAAT4 PPP1R18 PRF1 PRKCH PSMB9 PSME1 PTPN22 PTPRC PTPRCAP PVRIG PYHIN1 RABAC1 RAC2 RASAL3 RESF1 RPS26 RPS27 RUNX3 SAMD3 SCML4 SELPLG SEPTIN1 SEPTIN7 SH2D1A SH2D2A SH3BGRL3 SHISA5 SLA2 SLFN5 STK17A STOM SUN2 SYNE1 TBC1D10C TBCD TC2N THEMIS TRAT1 TSEN54 WIPF1 XCL1 XCL2 ZAP70 ZFP36L2 ZNF683

Column: Table_1.xlsx-Table_S1-Unnamed_5
Caption: and MMP13 and low levels of MGST1, FAM133A, and FMO3 ( Figure 2E ; **Supplementary Table S1**)  Click here for additional data file
Genes (258): A1BG ABRACL AIP ANAPC16 ANTKMT ARF5 ARF6 ARHGEF1 ARL6IP4 ARLN ARPC5L ATP5F1E ATP5MC2 ATP5ME ATP5MG ATRAID BAX BBLN BTG1 BTG2 C12orf57 C19orf53 CCDC107 CCDC167 CCDC85B CCL4L1 CCL5 CCNH CD2 CD3D CD3E CD52 CD69 CD8B CD99 CDKN1A CHCHD10 CHMP1B CHURC1 CIB1 CIRBP CKLF CLPP CLTB COMMD6 COPE CORO1A COX14 COX17 COX5B CRIP1 CSNK2B CST7 CUTA CYBA CYCS DAD1 DCK DCTN3 DDIT4 DGUOK DNAJB1 DPM3 DPP7 DUSP1 DUSP2 DYNLT1 ECH1 EEF1D EEF1G EGR1 EIF1 EIF3G ELOB ERP29 EVL FAM174C FAU FIS1 FKBP8 FLT3LG FOS FXYD5 FYB1 GIMAP4 GIMAP7 GMFG GPS2 GSTK1 GTF3A GZMA GZMK GZMM H2AJ H3-3B H3-5 HCST HIGD1A HINT1 HMOX2 HNRNPA0 HSPA1A HSPA1B IER2 IFI27L2 IFITM1 IFITM2 IFNG IL32 JUN JUNB KLF6 KLRB1 KRT10 KRTCAP2 LCK LEPROTL1 LIMD2 LIME1 LSM6 LSM7 LTB MEAF6 MGST3 MIF MRPL33 MRPL41 MT-ATP6 MT-CO1 MT-CO2 MT-CO3 MT-CYB MT-ND1 MT-ND2 MT-ND3 MT-ND4 MT-ND5 MYL12A MZT2A N4BP2L2 NAA10 NCF1 NDUFAF3 NDUFB1 NDUFB10 NDUFB2 NDUFS7 NDUFS8 NICOL1 NKG7 NME2 NME3 NOP53 NOSIP NXT1 OST4 PFDN2 PFDN5 PIK3IP1 PIN1 PLAAT4 PLP2 POLD4 POLR1H POLR2J POLR2K PPDPF PSME1 PTPRCAP PVRIG R3HDM4 RABAC1 RACK1 RBCK1 RBX1 REX1BD RGS10 RNASEK ROMO1 RPL10 RPL11 RPL12 RPL14 RPL18 RPL18A RPL19 RPL22L1 RPL24 RPL28 RPL29 RPL30 RPL32 RPL35 RPL36 RPL36A RPL36AL RPL39 RPL41 RPL5 RPL7A RPL8 RPS12 RPS15 RPS15A RPS21 RPS27 RPS3 RPS4X RPS5 RPS7 SCAND1 SEC61G SEPTIN1 SERF2 SF3B5 SH3BGRL3 SIVA1 SKAP1 SNRNP70 SNRPD2 SOCS1 SPSB3 SRI SRSF5 SSR2 SSU72 STING1 STUB1 TBCB TECR TMA7 TMEM160 TMSB10 TNF TOMM7 TRABD TRADD TRAPPC1 TRIR TRMT112 TSC22D3 TTC39C TUBA1A UBB UBL5 UBXN1 UQCR10 UQCRHL UQCRQ UXT VPS28 XCL2 ZAP70 ZFP36 ZFP36L2 ZNF428 ZNF683 ZNHIT1

Column: Table_1.xlsx-Table_S1-Unnamed_6
Caption: and MMP13 and low levels of MGST1, FAM133A, and FMO3 ( Figure 2E ; **Supplementary Table S1**)  Click here for additional data file
Genes (322): ACAP1 ADAR ALOX5AP APOBEC3C APOBEC3G APOL2 APOL3 APOL6 ARAP2 ARHGEF1 ARHGEF3 ARID5A ARLN ARRDC3 ATP5F1E ATP5MC2 ATP5MG AZI2 BST2 BTN3A1 BTN3A2 BTN3A3 BUB3 CALCOCO2 CAPN2 CARD16 CASP1 CASP4 CBLB CCL4L1 CCL5 CCND2 CCR5 CD164 CD2 CD247 CD27 CD38 CD3D CD3G CD47 CD48 CD53 CD8A CD8B CD96 CDC42SE2 CFLAR CHMP4A CHMP5 CHST12 CKLF CLDND1 CLEC2B CLEC2D CMPK2 CMTR1 CNP COX5A CST7 CTLA4 CTSW CXCL13 CXCR3 CXCR6 DDX24 DDX60 DDX60L DEF6 DENND2D DNAJA1 DNAJB1 DOCK8 DRAP1 DTX3L DUSP4 DYNLT1 ECE1 EHD4 EIF2AK2 EIF4A2 ELF1 ELOB EMB EOMES EPSTI1 ETNK1 ETV7 EVL EXOSC9 F2R FASLG FBXO6 FYB1 FYN GALM GBP1 GBP2 GBP3 GBP4 GBP5 GIMAP1 GIMAP2 GIMAP4 GIMAP5 GIMAP6 GIMAP7 GNLY GPBP1 GPR155 GPR171 GRAP2 GSDMD GSTK1 GTPBP1 GZMA GZMB GZMH GZMK HAPLN3 HAVCR2 HCST HELB HELZ2 HERC5 HERC6 HERPUD2 HMGB2 HSH2D HSPA1A HSPA1B HSPA6 HSPE1 ID2 IDH2 IFI16 IFI27 IFI35 IFI44 IFI44L IFI6 IFIH1 IFIT1 IFIT2 IFIT3 IFIT5 IFITM1 IFITM2 IFNG IKZF3 IL2RB INPP4B IPCEF1 IRF1 IRF2 IRF7 IRF9 ISG15 ISG20 ITM2A JAK3 KLF2 KLRD1 KLRK1 LAG3 LAMP3 LAP3 LCK LGALS9 LNPEP LPIN2 LRBA LY6E LYST MCOLN2 MIER1 MOV10 MT2A MVP MX1 MX2 MYD88 MYL12A N4BP1 N4BP2L2 NAPA NKG7 NLRC5 NMI NOP53 NT5C3A NUB1 OAS1 OAS2 OAS3 OASL OCIAD2 ODF2L OPTN OXNAD1 PARP10 PARP12 PARP14 PARP8 PARP9 PDCD1 PFKP PHF11 PIK3IP1 PLAAT4 PLSCR1 PMF1 PML PNPT1 PPM1K PPP1R2 PPP2R5C PRDM1 PRF1 PRKD2 PSMA4 PSMA5 PSMB8 PSMB9 PSME1 PSME2 PTMS PTPN22 PYHIN1 RAB27A RAC2 RACK1 RASGRP1 RBCK1 RBPJ RGS1 RGS2 RHOH RIGI RNF19A RNF213 RSAD2 RTP4 RUNX3 SAMD3 SAMD9 SAMD9L SAMSN1 SCML4 SH2D1A SH2D2A SHFL SHISA5 SIRPG SIT1 SLA SLA2 SLAMF6 SLFN12L SLFN5 SMCHD1 SP100 SP110 SP140 SPATA13 SPATS2L SRSF7 STAT1 STAT2 STAT3 STK17A STK4 STOM SUB1 SUPT3H SUSD3 SYNE1 SYNE2 SYTL3 TAGAP TANK TAP1 TAP2 TAPBP TBC1D10C TBCD THEMIS TIGIT TMEM123 TMEM140 TMX1 TNFSF10 TNIP3 TOX TRAF3IP3 TRAF5 TRAFD1 TRANK1 TRAT1 TRIM14 TRIM21 TRIM22 TRIM25 TRIM26 TRIM38 TRIM56 TYMP UBA7 UBB UBC UBE2L6 USP15 USP18 UTRN VAMP5 WIPF1 XAF1 XRN1 ZAP70 ZBP1 ZC3HAV1 ZNFX1

Column: Table_1.xlsx-Table_S1-Unnamed_7
Caption: and MMP13 and low levels of MGST1, FAM133A, and FMO3 ( Figure 2E ; **Supplementary Table S1**)  Click here for additional data file
Genes (296): ABI3 ACP5 ADGRG1 AFAP1L2 AHI1 AHSA1 AKAP5 ALOX5AP ANKRD28 ANXA6 APOBEC3C APOBEC3G ARHGAP9 ARL3 ASB2 ASXL2 ATP8B4 ATXN1 B3GNT2 BAG3 BATF BBLN BCL2L11 BHLHE40 BST2 BTG3 BUB3 CARS1 CBLB CCL4 CCL4L1 CCL4L2 CCL5 CCND2 CCR5 CD2 CD200R1 CD27 CD2BP2 CD38 CD3D CD3E CD3G CD6 CD7 CD70 CD82 CD8A CD8B CD96 CD99 CDK2AP2 CDK6 CEMIP2 CHN1 CHST12 CKLF CLEC2B CLEC2D CLSTN3 CNOT6L CORO1A COTL1 CREM CRTAM CSF1 CST7 CTLA4 CTSW CXCL13 CXCR3 CXCR6 DAPK2 DGKH DRAP1 DTHD1 DUSP4 DYNLL1 EID1 ENSA ENTPD1 EOMES EVL EZR F2R FABP5 FAM3C FASLG FKBP1A FKBP4 FUT8 FYN G3BP2 GALM GALNT2 GAPDH GATA3 GBP2 GBP5 GEM GFOD1 GGA2 GNG2 GNLY GOLIM4 GPI GZMA GZMB GZMH GZMK HAVCR2 HCST HNRNPLL HOPX HSP90AA1 HSP90AB1 HSPA8 HSPB1 HSPD1 HSPE1 HSPH1 ICOS ID2 IDH2 IFI27L2 IFITM1 IFNG IGFLR1 IKZF3 IL21R IL2RB IL2RG IL32 INPP4B ITGA1 ITGA4 ITGAE ITGB7 ITM2A JAKMIP1 JAML KIR2DL4 KLRC1 KLRC2 KLRC3 KLRC4 KLRD1 KLRK1 KRT86 LAG3 LAT LAYN LBH LCK LCP2 LRBA LSP1 LY6E LYST MAP4K1 MAPRE2 MTHFD2 MYO7A NAB1 NAP1L4 NBL1 NCOR2 NDFIP2 NELL2 NHERF1 NKG7 NMB NOP58 NPIPB5 NR3C1 NR4A2 OASL OPTN ORMDL3 PAG1 PAM PARK7 PAXX PCED1B PDCD1 PDE3B PDE4D PDE7B PGAM1 PGK1 PHLDA1 PKM PLAAT3 PLAAT4 PLEKHF1 PPM1G PPP1R16B PRDM1 PRDX5 PRDX6 PRF1 PRKAR1A PRKCH PSMB10 PSMB8 PSMB9 PSTPIP1 PTMS PTPN11 PTPN22 PTPN6 PTPN7 PTPRCAP PTTG1 RAB1B RAB27A RABAC1 RALA RALGDS RASAL3 RASSF5 RBPJ RDH10 RESF1 RGS1 RGS2 RHBDD2 RNF19A RNF213 RUNX3 SAMSN1 SARDH SH2D1A SH2D2A SH3BGRL3 SIRPG SIT1 SLA SLA2 SLC27A2 SLC2A8 SLC3A2 SLC7A5 SMC4 SNAP47 SNX9 SOD1 SPOCK2 SPRY1 SPTAN1 SQSTM1 SRGAP3 SRGN SRI SRRT STAT3 STK17B SUMO2 SUPT3H SURF4 SYT11 SYTL2 SYTL3 TANK TAP1 TERF2IP THEMIS TIGIT TNFRSF18 TNFRSF1B TNFRSF9 TNFSF4 TNFSF9 TNIP3 TOX TOX2 TPI1 TRAF5 TRAT1 TRPS1 TSEN54 TTN TUBA4A UBC UBE2F UBE2L6 VCAM1 VPS37B WHRN WIPF1 WNK1 YARS1 ZBED2 ZBTB1 ZNF331 ZNF683

Column: Table_1.xlsx-Table_S1-Unnamed_8
Caption: and MMP13 and low levels of MGST1, FAM133A, and FMO3 ( Figure 2E ; **Supplementary Table S1**)  Click here for additional data file
Genes (177): AAK1 ABLIM1 ABRACL AHNAK ANXA1 AQP3 ARHGAP15 BCL11B BTG1 CAMK4 CCR6 CCR7 CD28 CD40LG CD48 CD5 CD6 CD69 CDKN1B CMTM8 CXCR4 DGKA DPP4 EEF1A1 EEF1B2 EEF1G EEF2 EEIG1 EIF3E EIF3F EIF4B EMB EML4 EPB41 ERN1 ETS1 FLT3LG FOS FOXP1 FYB1 GIMAP4 GIMAP7 GPR171 GPR183 ICAM2 IL7R ITK JUNB KDSR KLF2 KLRB1 LDHB LDLRAP1 LEF1 LEPROTL1 LTB MAL MCUB MGAT4A NACA NBEAL1 NCOR2 NOP53 NOSIP OCIAD2 PABPC1 PASK PBXIP1 PDCD4 PIK3IP1 PIM1 PTGER2 PTGER4 RACK1 RASGRP2 RBL2 RCAN3 RIPOR2 RORA RPL10 RPL10A RPL11 RPL12 RPL13 RPL13A RPL14 RPL17 RPL18 RPL18A RPL19 RPL21 RPL22 RPL23A RPL24 RPL27 RPL27A RPL28 RPL29 RPL3 RPL30 RPL31 RPL32 RPL34 RPL35 RPL35A RPL36 RPL36A RPL37 RPL37A RPL38 RPL39 RPL4 RPL5 RPL6 RPL7 RPL7A RPL8 RPL9 RPLP0 RPLP1 RPLP2 RPS10 RPS12 RPS13 RPS14 RPS15A RPS16 RPS18 RPS19 RPS2 RPS20 RPS21 RPS23 RPS25 RPS26 RPS27 RPS27A RPS28 RPS29 RPS3 RPS3A RPS4X RPS5 RPS6 RPS7 RPS8 RPSA S1PR1 SARAF SATB1 SELL SERINC5 SESN1 SESN3 SH3YL1 SORL1 SPOCK2 STING1 SYNE2 TC2N TCF7 TESPA1 THEM4 TLE5 TMEM123 TNFAIP3 TNFAIP8 TNFRSF25 TOB1 TOMM7 TPT1 TRADD TRAT1 TSC22D3 TTC39C TXNIP ZFP36L2

Column: Table_1.xlsx-Table_S1-Unnamed_9
Caption: and MMP13 and low levels of MGST1, FAM133A, and FMO3 ( Figure 2E ; **Supplementary Table S1**)  Click here for additional data file
Genes (685): ABRACL ACAA2 ACAT2 ACOT7 ACP1 ACTB ACTG1 ACTL6A ACTR3 ACYP1 ADRM1 AHCY AKR7A2 ALDOA ANAPC11 ANAPC15 ANLN ANP32A ANP32B ANP32E ANXA5 AP2S1 APOBEC3C APOBEC3G ARHGAP11A ARL3 ARL6IP1 ARL6IP4 ARL6IP6 ARPC1B ARPC2 ARPC5 ARPC5L ARPP19 ASF1B ASPM ATAD2 ATAD5 ATP5F1A ATP5F1B ATP5F1C ATP5F1E ATP5IF1 ATP5MC3 ATP5MF ATP5MG ATP5PF AURKA AURKAIP1 AURKB BACC1 BANF1 BARD1 BATF BAX BAZ1B BBLN BCL2L12 BIRC5 BLOC1S1 BOLA3 BRCA1 BRCA2 BTG3 BUB1 BUB1B BUB3 C12orf75 C1QBP CACYBP CALM2 CALM3 CAPZB CARHSP1 CBX1 CBX3 CBX5 CCDC167 CCDC34 CCNA2 CCNB1 CCNB2 CCNF CCT2 CCT3 CCT5 CCT6A CCT8 CD38 CD3D CD70 CD99 CDC123 CDC20 CDC25B CDC45 CDC6 CDCA2 CDCA3 CDCA4 CDCA5 CDCA7 CDCA8 CDK1 CDK2 CDK2AP2 CDK4 CDK6 CDKN2A CDKN2C CDKN3 CDT1 CENPA CENPE CENPF CENPH CENPK CENPM CENPN CENPU CENPW CEP55 CEP57 CFL1 CHAF1A CHCHD2 CHEK1 CKAP2 CKAP2L CKAP5 CKLF CKS1B CKS2 CLIC1 CLSPN CLTA CMC2 COMMD4 COPS3 CORO1A COTL1 COX5A COX6A1 COX6B1 COX6C COX7A2 COX7B COX8A COXFA4 CRIP1 CTSW CXCL13 CYB5B CYC1 DBF4 DBI DCTN3 DCTPP1 DCXR DDB2 DDT DDX39A DEK DEPDC1B DHFR DIAPH3 DLGAP5 DNAJC8 DNAJC9 DNMT1 DNPH1 DPM2 DRAP1 DSN1 DTL DTYMK DUSP4 DUT DYNC2I2 DYNLL1 EBNA1BP2 EBP ECT2 EID1 EIF2S2 EIF3I EIF5A ELOC ENO1 ENSA ENTPD1 ERH ESCO2 ETFB EWSR1 EXOSC8 EZH2 FABP5 FAM111A FAM111B FANCI FBXO5 FDPS FEN1 FIBP FKBP1A FKBP3 FOXM1 GALM GAPDH GBP1 GET3 GGCT GGH GINS2 GLO1 GLRX3 GMNN GMPS GNG5 GNLY GPI GSTO1 GSTP1 GTF3C6 GTSE1 GZMA GZMB H1-2 H1-3 H1-4 H1-5 H2AC11 H2AC17 H2AC20 H2AX H2AZ1 H2AZ2 H3-3A H3C2 H3C3 H4C3 HADH HAT1 HAUS1 HAVCR2 HDAC1 HDGF HELLS HINT1 HINT2 HIRIP3 HJURP HMGA1 HMGB1 HMGB2 HMGB3 HMGN1 HMGN2 HMGN3 HMGXB4 HMMR HNRNPA1 HNRNPA2B1 HNRNPA3 HNRNPAB HNRNPC HNRNPD HNRNPF HNRNPM HNRNPR HP1BP3 HPRT1 HSD17B10 IDH2 IFI16 IFI27L1 IFI27L2 IFI6 IFNG IFT25 IL2RA IL32 ILF2 ILF3 IMPDH2 ITGAE ITGB1BP1 ITGB3BP ITM2A JPT1 KHDRBS1 KIF11 KIF14 KIF15 KIF20B KIF22 KIF23 KIF2C KIF4A KIFC1 KLRC1 KNL1 KNSTRN KPNA2 KPNB1 LAG3 LAGE3 LBR LDHA LDHB LGALS1 LIG1 LMNB1 LRR1 LSM2 LSM3 LSM4 LSM5 LY6E MACROH2A1 MAD2L1 MAD2L2 MAGOH MAGOHB MCM10 MCM2 MCM3 MCM4 MCM5 MCM6 MCM7 MDH1 MDH2 MEA1 MELK MIF MIS18BP1 MKI67 MND1 MPC2 MRPL11 MRPL13 MRPL17 MRPL22 MRPL27 MRPL37 MRPL51 MRPL52 MRPS15 MRPS16 MRPS34 MSH6 MT1E MT1F MT1G MT1X MT2A MTCH2 MTHFD1 MTHFD2 MXD3 MYBL2 MYL6 MYL6B MZT1 MZT2A MZT2B NAA38 NABP2 NAP1L1 NAP1L4 NASP NCAPD2 NCAPD3 NCAPG NCAPG2 NCAPH NCAPH2 NDC80 NDFIP2 NDUFA12 NDUFA2 NDUFA6 NDUFAB1 NDUFB10 NDUFB11 NDUFB2 NDUFB3 NDUFB6 NDUFB7 NDUFB9 NDUFC2 NDUFS3 NDUFS6 NDUFS8 NDUFV1 NDUFV2 NHERF1 NHP2 NME1 NONO NOP56 NPM1 NRM NSD2 NUCB2 NUCKS1 NUCLEOLIN NUDC NUDCD2 NUDT1 NUDT21 NUDT5 NUF2 NUSAP1 NUTF2 ORC6 PA2G4 PAFAH1B3 PAICS PAQR4 PARK7 PARP1 PBK PCLAF PCMT1 PCNA PDAP1 PDCD1 PDCD5 PDIA6 PFN1 PGAM1 PGK1 PHB1 PHF19 PHPT1 PIN1 PKM PKMYT1 PLK1 PLP2 PMF1 PMVK POLD2 POLD3 POLR2E POLR2G POLR2K POLR3K POMP POP7 PPA1 PPDPF PPIA PPIH PPM1G PPP1CA PPP1CC PPP4C PRC1 PRDX2 PRDX3 PRDX5 PRDX6 PRELID1 PRIM1 PRKDC PRR11 PSIP1 PSMA1 PSMA2 PSMA3 PSMA4 PSMA5 PSMA6 PSMA7 PSMB1 PSMB2 PSMB3 PSMB6 PSMB7 PSMB8 PSMB9 PSMC2 PSMC3 PSMC5 PSMD14 PSMD4 PSMD7 PSMD8 PSME2 PSMG2 PTBP1 PTMA PTMS PTPN7 PTTG1 RAB11A RAB27A RAB5IF RAC2 RACGAP1 RAD21 RAD23A RAD51 RAD51AP1 RAD51C RALY RAN RANBP1 RBBP4 RBBP7 RBBP8 RBM17 RBM3 RBMX RBPJ RBX1 RECQL RFC1 RFC2 RFC3 RFC4 RFC5 RHEB RHOA RMI2 RNASEH2A RNASEH2B RNASEH2C RNPS1 ROMO1 RPA2 RPA3 RPL39L RPLP0 RPS27L RPSA RRM1 RRM2 RTRAF RUVBL2 S100A4 SAC3D1 SAE1 SCCPDH SEC11A SERBP1 SET SF3B2 SFXN1 SGO1 SGO2 SH2D1A SHCBP1 SHMT2 SIRPG SIVA1 SKA1 SKA2 SKA3 SLBP SLC25A3 SLC25A5 SLC27A2 SLIRP SMC1A SMC2 SMC3 SMC4 SMS SNRNP25 SNRNP40 SNRPA SNRPA1 SNRPB SNRPC SNRPD1 SNRPD2 SNRPD3 SNRPE SNRPF SNRPG SPAG5 SPC24 SPC25 SPDL1 SRI SRP9 SRSF1 SRSF10 SRSF2 SRSF3 SRSF4 SSBP1 SSNA1 SSRP1 STMN1 STOML2 SUB1 SUMO1 SUMO2 SUMO3 SUPT16H SUZ12 TACC3 TALDO1 TAP1 TCF19 TCP1 TESC TEX30 TFDP1 TIMELESS TIMM10 TK1 TMEM106C TMEM109 TMEM14A TMEM14B TMEM14C TMEM160 TMEM258 TMPO TNFRSF18 TOP2A TOPBP1 TPGS2 TPI1 TPM3 TPM4 TPRKB TPX2 TRAPPC1 TROAP TTF2 TUBA1B TUBA1C TUBB TUBB4B TUBG1 TXN TXN2 TXNDC17 TYMS UBA2 UBE2A UBE2C UBE2D2 UBE2I UBE2L3 UBE2N UBE2S UBE2T UHRF1 UNG UQCC2 UQCRFS1 UQCRH UQCRQ USP1 VBP1 VCAM1 VDAC1 VDAC3 VIM VPS29 VRK1 WDHD1 WDR1 WDR54 WDR76 XRCC5 XRCC6 YBX1 YEATS4 YWHAE YWHAH YWHAQ ZCRB1 ZDHHC12 ZWILCH ZWINT

Column: Table_1.xlsx-Table_S1-Unnamed_10
Caption: and MMP13 and low levels of MGST1, FAM133A, and FMO3 ( Figure 2E ; **Supplementary Table S1**)  Click here for additional data file
Genes (322): ACP5 ACTA2 ADAT2 ADI1 ADTRP AKIP1 ANAPC16 ANKRD10 ANXA7 APBB1IP AQP3 ARHGDIB ARID5A ARID5B ARL6IP5 ARPC1B ARPP19 ATP5IF1 B2M BATF BAX BBLN BCL2L1 BEX3 BIRC3 BTG3 BUB3 C12orf57 CACYBP CALM3 CARD16 CASP1 CCDC167 CCM2 CCND2 CCNG2 CCR4 CCR6 CCR8 CD2 CD247 CD27 CD28 CD3D CD3E CD4 CD5 CD58 CD59 CD7 CD70 CD82 CDKN1B CHST7 CIRBP CLEC2D CMTM7 CNIH1 CNST CORO1B COX17 CRADD CREB3L2 CREM CTLA4 CTSC CUL9 CUTA CXCR3 CXCR6 CYTIP DDIT4 DDX24 DNAJB1 DNPH1 DOK2 DUSP16 DUSP4 DYNLRB1 ELOVL5 ENO1 ENTPD1 EPC1 EPHX2 EPSTI1 ETV7 F5 FAAH2 FAM110A FANK1 FAS FBLN7 FCMR FCRL3 FKBP1A FKBP4 FOXO1 FOXP3 FRMD4B G3BP2 GADD45A GALM GAPDH GATA3 GBP2 GBP5 GCHFR GCNT1 GEM GK GLCCI1 GLRX GMFG GNG2 GNG8 GRSF1 GTF3C6 HAPLN3 HDAC7 HDIP1 HNRNPLL HOXB2 HPGD HPRT1 HS3ST3B1 HSP90AB1 HSPA1A HSPA1B HSPA8 HSPB1 HSPD1 HSPE1 HTATIP2 ICA1 ICAM3 ICOS ID3 IFNAR2 IGFLR1 IKZF2 IKZF4 IL10RA IL12RB2 IL18R1 IL1R1 IL1R2 IL21R IL2RA IL2RB IL2RG IL32 IL6ST INPP5F ISCU ISG20 ITK ITM2A JAK1 KCNN4 KDSR LAIR2 LAT LAYN LBH LCK LEF1 LIMA1 LTA LTB MAF MAGEH1 MAL MALT1 MAP1LC3A MAST4 MAT2B METTL8 MRPS6 MSI2 MT1E MYL6 NABP1 NCF4 NCOR2 NDFIP1 NDFIP2 NDUFA13 NDUFB1 NDUFC1 NDUFV2 NFKB2 NIBAN1 NICOL1 NINJ2 NMB NOP10 NOP58 NSD3 OAS1 OCIAD2 OPTN OTUD5 P2RY10 PAIP2 PAK2 PARK7 PBX4 PBXIP1 PCED1B PELI1 PGAM1 PHACTR2 PHLDA1 PHTF2 PIK3IP1 PIM2 PIM3 PKIA PKM PMAIP1 PMVK PPM1G PPP1R2 PRDM1 PRDX2 PRKAR1A PTP4A3 PTTG1 RAB11FIP1 RAC2 RAP1A RASGRP1 REXO2 RGS1 RHBDD2 RHOG RHOH RNF145 RNF213 RORA RPS26 RPS27L RTKN2 S100A4 SAMSN1 SARAF SAT1 SCAND1 SDC4 SDF4 SEC11C SELL SEPTIN6 SESN3 SH2D1A SH2D2A SH3KBP1 SIRPG SIT1 SKAP1 SKP1 SLA SLAMF1 SNX9 SOD1 SOX4 SPATS2L SPOCK2 SQSTM1 SRGN SRSF7 STAM STAT3 STING1 STK17B SUMO1 SUMO2 SYNE2 SYNGR2 TANK TBC1D4 TERF2IP TFRC THADA THEM4 TIAM1 TIFA TIGIT TLK1 TNFRSF18 TNFRSF1B TNFRSF25 TNFRSF4 TNFRSF9 TNIK TNIP1 TNIP2 TOX2 TPR TRAF1 TRAF3 TRAF3IP3 TRIB2 TSPAN5 TSPYL2 TTC39C UBC UBE2B UBE2D2 UCP2 UGP2 USP15 UXS1 VCP VDR YWHAB ZBTB38 ZC2HC1A ZC3H12D ZC3H7A ZNF292 ZNRF1

Column: Table_1.xlsx-Table_S1-Unnamed_11
Caption: and MMP13 and low levels of MGST1, FAM133A, and FMO3 ( Figure 2E ; **Supplementary Table S1**)  Click here for additional data file
Genes (334): ABRACL ACADVL ADI1 ADRM1 ADSL AHI1 AHSA1 APBB1IP ARF5 ARID5B ARL3 ARL6IP5 ASB2 ATP5F1B ATP5MC3 BANF1 BATF BBLN BCAS3 BHLHE40 BIRC3 BLM BTF3 BTLA BZW1 C11orf58 C19orf53 C1QBP CACYBP CAMK4 CCNI CCR4 CCR7 CCT2 CCT3 CCT6A CCT8 CD2 CD200 CD247 CD28 CD3E CD4 CD40LG CD5 CD6 CD7 CD82 CDC37 CDK6 CHCHD2 CHN1 CHST7 CLEC2D CLNS1A CMSS1 CNBP CNIH1 CORO1B COX6A1 COX6C CREM CTLA4 CXCL13 DCP1B DNAJA2 DNPH1 DUSP4 DYNLL1 EDF1 EEF1A1 EID1 EIF3I EIF3L EIF5A EMD ENO1 EPAS1 ERH ETV7 FAAH2 FABP5 FAS FBLN7 FKBP1A FKBP4 FKBP5 FURIN G3BP1 GALM GAPDH GEM GK GNA15 GNG2 GNG4 GPX4 GRAMD1A GRSF1 GSPT1 H2AZ1 H2AZ2 H3-3A HDIP1 HIKESHI HINT1 HMGN1 HNRNPA1 HNRNPC HNRNPK HNRNPLL HSP90AA1 HSP90AB1 HSPA8 HSPB1 HSPD1 HSPE1 HTATIP2 ICA1 ICOS IGFBP4 IGFL2 IGFLR1 IL2RG IL6ST ILF2 ISCU ITM2A ITPR1 JAK1 JAML KIAA0319L KLRB1 LAT LBH LDHB LHFPL6 LIMA1 LIMS1 LMNA LPXN LRRC8D LRRN3 LTAP1 MAF MAGEH1 MAGOH MAL MAP1LC3A MAT2B MDH1 MEAF6 METTL8 MFHAS1 MIF MRPL34 MRPS6 MSI2 MT1E MT1F MT1G MT1X MT2A MTHFD2 MYL6 MYL6B NAP1L4 NBEAL1 NCDN NDFIP1 NDFIP2 NDUFA6 NDUFAB1 NDUFV2 NFATC1 NFKB2 NHP2 NIBAN1 NICOL1 NINJ1 NMB NPDC1 NPM1 NR3C1 NSMCE1 NUDC NUDT5 NUTF2 OAZ1 OPTN PAK2 PARK7 PASK PBXIP1 PCBP2 PDCD1 PDCD4 PDCD6 PDCL3 PDE3B PDE4D PDE7B PEBP1 PGAM1 PGK1 PGM2L1 PHACTR2 PHLDA1 PKIA PKM POLR2E PPA1 PPIA PPM1G PPP1CC PPP4R2 PRDX1 PRDX2 PRKAR1A PSMA5 PSMB1 PSMB6 PSMC4 PSMD13 PSMD8 PTGES3 PTPN13 RAB5IF RABGAP1L RAN RANBP1 RANGAP1 RAP1B RBPJ RDH10 RELB REXO2 RHBDD2 RIC8A RNF19A RNPS1 RORA RPLP0 RPS27L RPSA RTRAF SARAF SDF4 SEC11A SEC11C SEC61B SELENOT SEPTIN6 SERBP1 SESN3 SF3B4 SF3B6 SFXN1 SH2D1A SH2D2A SIAH2 SIRAL2 SKP1 SLC1A4 SLC25A3 SLC3A2 SMCO4 SMS SNRPE SNRPG SNU13 SNX9 SOD1 SOX4 SPOCK2 SPTAN1 SQSTM1 SRGN SRP14 ST13 STAM STAT3 STAT5A STING1 STIP1 SUMO1 SUMO2 SUPT4H1 TANK TBC1D4 TGIF1 THADA TIAM1 TIFA TIGIT TLK1 TMEM123 TMEM167A TMEM50A TNFAIP8 TNFRSF18 TNFRSF25 TNFRSF4 TNFSF8 TNIK TNIP1 TNIP2 TOMM5 TOX TOX2 TPI1 TRABD2A TRAF1 TRAF4 TRAT1 TRMT112 TSHZ2 TUBB4B TUFM UBE2I UBE2N UCP2 VCF1 VCP VDAC1 WDR83OS XCL1 XRCC6 YIPF3 YWHAB YWHAQ ZBED2 ZC3H12D ZNF281
